Gene lists read by software from the paper's tables and supplementary files (Rummagene). Names were converted to human gene symbols, whatever the organism studied; row order is not kept.

Genes (1998): SHKBP1, MVD, NUDT5, BSDC1, CEP131, SBF1, EDRF1, TCAIM, CNST, ALDH16A1, TMEM175, RHOT2, IFT22, CFP, BIRC5, RPL3, FYCO1, DVL2, NDUFV1, LLGL1, C14orf93, NLRP1, MSTO1, MED13L, FAM50A, ASIC3, PLEKHG4, RPL10, USF2, SKIL, DYNLL1, TRMU, CARD8, SLC16A3, SHFL, HIRIP3, BHLHE40, SPRYD3, TP53, TJAP1, TRPV1, CHCHD5, ILF3, DHX38, IQGAP3, UQCRC1, CENPV, SIRT6, LGALS9, MED22, ZNF76, AKT2, GMIP, LDHD, NUP88, ACAD9, CIMAP3, VARS2, CLPTM1L, TNFRSF10B, HNRNPM, PSMD8, PCSK4, CD151, MRNIP, PTMA, SMYD2, LYPD3, KLHDC4, SYNE4, CCHCR1, STARD3, PRP4K, CASP2, WDR83, KRIT1, RBM5, ASTE1, H2AZ1, ZNF226, DCTN2, MRPL4, MOV10, USP14, MAP1LC3A, UNC45A, CD72, GMFG, RPS6KL1, SHPRH, LZTFL1, HDGFL2, GORASP1, MLST8, RBM39, KCNN4, PSMC1, SLC25A37, TKFC, MCM10, PTBP1, NFKBIA, OGFOD2, SUN2, PCNX2, ABCD4, GTF3C1, CTDNEP1, UBXN1, RPS28, PAQR6, CRACR2B, QSER1, UQCRQ, A2M, COQ6, ATG4D, UFD1, SCYL1, TSEN54, FTSJ3, RNF123, YDJC, ETHE1, RETREG2, TTC8, PIAS3, NCAPH2, PSMB10, RSRP1, DOCK6, SLC38A9, FLII, METTL22, ANKRD13D, SHMT2, PNKP, MROH6, EML6, CELSR3, TMUB2, ARL16, OGG1, ASXL1, COQ8A, TPM1, CSNK1G2, SART1, ZNF593, CTSG, PSMC4, TPP1, ILKAP, NOXRED1, HRAS, RBM3, ELAC2, RAD52, MAMDC4, CUEDC1, B4GALNT3, RPL13, NDUFAF7, BAX, MAN2B1, QTRT1, LDLRAP1, DDX51, PPP1R35, EIF1, IZUMO4, DNAH10, RAPGEF3, GLG1, DGAT1, F12, CCT6B, ORC2, HARS2, AQP3, PEAR1, SLC25A44, NOC3L, CTPS1, DNMT1, ASL, CCER2, ELP5, TBK1, SNAP23, TMEM120A, MSL1, BAP1, RELA, HSP90B1, SSX2IP, RPS6KB1, KIF18B, GRM2, CCDC57, NPIPB4, CEP95, NOL11, VPS51, RBMX, POLD1, SAP30BP, NPEPPS, IQSEC2, PLOD3, CACNB3, ZMIZ2, SLC10A3, NUDT17, MFF, SH3BP2, TIMM17B, GTPBP2, LTBR, PIK3R5, PRC1, ARHGEF1, FBXW5, ARHGAP9, KMT2D, DCXR, DNAJA3, NEK8, HCN3, KCNH8, ARID5A, MYL6B, AP5Z1, CAPN11, DRC4, EGFL8, CIRBP, NECAP1, INTS6, P4HA2, SLC2A3, FAM228B, PIN1, NAALAD2, HERC5, RAB37, PTPN6, EIF6, POMZP3, ADD1, PBXIP1, STAT5B, DENND6B, GIT1, TSPAN32, SUN1, COQ8B, TRAF4, CSRP1, CASC3, DAZAP2, ZNF517, RFNG, LMNTD2, NECAP2, GUK1, MOB2, FANK1, ANKRD54, CNPPD1, FCGRT, ABCB6, CBS, PRPF39, NCKAP5L, BLTP2, ATP5F1D, EIF3D, AUP1, YIF1A, BCL3, MBD1, HAGHL, TLE2, CLK4, PPP5C, C8G, DNHD1, RPGR, BRAT1, ZNF34, TCF25, DDX27, NDEL1, GSDMB, PSMB9, SPEF1, SEC23A, RPL17, ADGRG5, DECR2, NCKIPSD, ITIH4, CCDC14, AMZ2, YIPF3, ARAP1, DCAF13, PRRC2A, ADCY6, RPS6KB2, OST4, PLAGL1, FAHD2A, UBXN4, SPHK1, DENND1C, RIPOR1, THEMIS2, ANXA4, COL9A2, RAN, SLC33A2, ZGPAT, ZNF264, COG4, GTPBP3, HPS4, GAPDH, NT5DC2, BCLAF1, PHF19, PRR11, RASGRP2, PPP1R7, IFT80, ACBD4, ABCC10, SRRM2, MIIP, NIP7, CRTC2, CD46, MINK1, PPIE, ANXA5, TBC1D10A, PCSK7, SLC6A19, ZC3H14, OCEL1, ECM1, P2RX1, YIF1B, MED12, USP21, OTUB1, BTF3, MYRF, MDP1, POLR1C, TTC19, CLPP, TNRC6A, ARF5, RPS26, JMJD7-PLA2G4B, NLRP2, MYD88, TGFB1I1, TAMM41, R3HDM4, PLCB2, EMG1, ANK1, ZNF446, NCLN, SYTL1, TSPAN4, SCLY, NFKBID, SEC24C, CXXC1, RPL37A, STRN4, ZNF181, VPS26C, ACTB, EXOC3, DHRS1, PPP2R3B, MPIG6B, NR1H2, RCCD1, ORMDL1, MANBA, PARP1, TMEM80, CARD9, CAD, CSF3R, CYTH2, MAPK3, RNF40, MARS1, SLC41A3, ZFYVE19, GSTZ1, TMTC4, RABGGTB, FANCI, TTC14, ZNF419, APBB3, MCM9, PISD, B2M, RNH1, ZNF232, TRNAU1AP, TATDN1, ECSIT, CDK5RAP3, MAP3K1, ARFGAP1, ISYNA1, PDE1B, ISCU, SUOX, PIP4P1, WDR73, RPS11, LIME1, GPAA1, CPSF7, KLHL21, TMEM234, GPATCH4, RPL31, DHRS2, SPATA20, GSS, TOP3B, TSEN2, TERF2, THOC6, CDK2, EIF2B5, RPS9, FTSJ1, PRMT5, ZNF317, ARRDC2, PTTG1, MGAT4B, CMYA5, CARS2, TRPM7, CORO1A, PHB2, GET4, RUNDC3A, TAPBPL, DDX55, ENDOV, NUBP2, EFCAB7, TPM2, CEP128, DGKA, APOL3, DMAC2, SOCS2, HMG20B, STARD5, BRF1, UBR1, CROCC, HNRNPH1, LST1, ANKRD36, PRR14, SLFN13, FXR1, ACSM1, ARHGDIA, GPAT4, SGK1, PNPLA6, PDE4DIP, IRF9, SELENOS, SF3B1, EPOR, THOC1, SUGP2, MIF4GD, FBXO9, NAA25, CERS2, PLSCR1, MYO1F, CD300A, TUBA1B, SPATA7, PSMD4, GBGT1, CFAP298, RNF44, DBNL, REPS1, PDZD11, ARL2, NKTR, DLG1, GATD1, TRIP10, C8orf58, ATG16L1, ALKBH6, DCAF7, CEP170, AACS, HCFC1, AGPAT4, PHIP, SEC13, MCRS1, USP16, ZMYM5, COL25A1, NLRC5, CWC15, DBF4B, INTS6L, RGL2, DPY19L3, CDCA5, LGALS1, LTC4S, DDX23, ADCY3, MRPS22, PHF20L1, TPCN1, MCAM, MANSC1, NOMO1, POLR3GL, CDK4, ZDHHC12, POMT2, KIAA1217, RRAS, WDR45, SLC2A4RG, PODXL, RPS27L, PKN1, CYB5R5, ARL6IP4, CYB5R1, PPP1R12C, DDX3Y, HMGN2, SNX17, C6orf136, TINF2, DDX56, DRG2, PGGHG, EFTUD2, IFT122, SLX4, CLCN3, HTT, EIF4A2, PIGS, MAP3K12, PILRB, QKI, MRPL20, OSGEPL1, TUBA1A, L3MBTL2, CD274, ACRV1, ST7L, ARHGAP21, MAD2L2, CHID1, DHRS4L2, GBA2, LY6G6D, DRAP1, PPP1R16A, ANKRD52, OXSM, PLSCR3, PLXNB3, KMT5C, OSBPL7, PRRT3, CKB, PTCD3, PLXNB2, RPLP0, PHF6, MFN1, LLGL2, LIMD2, PCK2, BBS1, LEMD3, CDC45, PNPT1, PCYT1B, CAPN12, UNC13D, PLEKHJ1, BRD9, SAT2, JMJD8, SELENOP, IDH3G, NEURL4, TTC23, RASGRP4, SAFB, RENBP, TMEM161A, EOGT, FBL, SPSB3, CTSF, ZNF12, LPCAT4, ZNF789, KCNAB3, U2AF1, ASPSCR1, PTGR2, CENPT, TUBGCP6, MAT2B, MECR, PPM1F, RASAL3, DDX41, PKD1, GTF3C2, PSMB8, METTL3, ATXN2L, SLC5A6, MOCS2, ITFG2, ITK, MYO15A, RIN3, FAM133B, NFKBIZ, PYCR1, ZZZ3, CHD9, C1D, HMGXB3, SHISA5, GPX4, RMP64, LDAF1, NFE2L1, H3-3B, ROBO3, RPS3A, TOPBP1, TRIM10, CPNE1, PPOX, NCF4, HGS, ANKRD13B, FAHD2B, PCYT1A, ZSCAN2, GPD2, PIH1D1, UBQLN1, MKNK2, FAM219B, MNMIP1, VCP, ANKRD36B, NCF1, LPCAT3, GTPBP4, DALRD3, CLEC16A, MXD3, GOLGA2, BTN3A2, ZCCHC8, CREB3L4, RPS15, GPS2, NME3, COX4I1, FAF2, PI4KA, ZNF7, WDR55, OVGP1, DENND4C, WBP1, HYOU1, GNL3, TONSL, GGH, REX1BD, ARHGAP26, DERL2, DPF1, GRINA, TSPAN31, MKRN1, SRP14, CENATAC, LZTR1, SORBS3, COMTD1, KDM8, KIF22, TSPAN17, PCIF1, PRKCSH, TFR2, COQ10A, APBA3, HNRNPH3, ADCK5, PASD1, SENP3, HERPUD2, SYMPK, SLC25A14, WDR74, IRF7, STUB1, ARRDC1, CCDC125, ETV2, TAF6, DDAH2, SMARCD3, NSD1, STX16, MYB, TCEAL4, PHF12, SIPA1L1, ELOB, CIZ1, TMEM94, NABP2, RPL30, PWP2, SMPD4, CHRNB1, NSUN5, RMC1, SFT2D1, NARF, SF3A2, RPL18, RANGRF, EWSR1, PHPT1, ATP5MC1, MED8, TYROBP, VPS28, ACTG1, IBTK, CDK11A, CCAR2, SMAD3, LIN37, RACK1, CDK18, IQCF3, EML3, TUBGCP4, TGOLN2, SSB, DUS3L, DGCR8, USP11, SREBF1, EMD, PHF1, NMT2, RPS3, USP5, MTCH1, CD82, SKIC2, PSMA4, SIGMAR1, PGAP3, ZFPL1, WDTC1, TAFAZZIN, ZFAND1, DHX37, FZD6, ACTR1B, EIF2A, WDR12, MTO1, PPP2R1B, USP2, DYNC1LI1, IDH3B, NRBP2, HMGA1, NMRAL1, AP2A1, NXF3, IMPDH2, TRIM27, SFI1, SPAG8, SLC25A3, PRAME, RPAP1, MPDU1, AXIN1, GPS1, INTS15, SASS6, SIRT7, CFAP20, FER1L5, EXOSC8, MAGOHB, METTL4, COMMD3, GNPTG, PRIM1, BICD2, GTF2H4, USHBP1, SLC52A2, MATR3, GAS2L1, RAB26, CYBA, HDAC7, SLC25A35, HLA-A, SNX32, ITPRID2, NOL8, GGT1, BCKDHA, BMI1, AMDHD2, VPS52, PKD2, TOX4, MUTYH, HAX1, LAMP1, FZR1, RAB24, KCNC4, FKBP2, MUS81, PPM1M, RWDD2B, UBXN11, PRR5, RGS12, STAT6, UCKL1, SH2D3A, PPME1, ZNF333, TTC3, DHRS13, MFSD2B, NOSIP, RPS20, MED25, NR2C2, MLKL, SAMD8, INTS11, MYO18A, OGT, CCDC28B, TRAPPC2L, RPRD1A, GABARAPL1, YJU2B, SEC31B, AP4M1, PNISR, ZFP69B, LGALS4, MCM7, RGL4, STK11, RPL14, CD79A, FASTKD4, RNF126, FUS, RAB11FIP1, RPL9, CENPX, PAF1, IPO4, MORF4L1, PML, MAPKBP1, IQCK, HDAC10, MARCHF6, IRAK1, JTB, KLHDC2, POLM, IMP4, SLC52A3, ZNF598, SNX16, RPS18, CHKB, TBL3, TTC5, TMC8, CARD19, MOSPD3, TRIM6, FHIP2B, XRCC1, SRSF5, NUCLEOLIN, PSMA1, SPAG4, EIF3G, DEF8, HNRNPC, EIF4G2, SARAF, MS4A6A, ATG16L2, MAP2K7, DHX57, MYL6, ARL8A, SLC44A2, SMTN, DNAJB2, ACADVL, ECH1, HEXA, ZMYM3, MTX1, RBBP7, RHPN1, ILF2, VARS1, DDX39B, HCFC1R1, CREBRF, BCS1L, ARHGEF39, TCIRG1, CDCA2, LMO2, GOLGA8M, ITGB1BP1, DDX5, BTBD19, MPDZ, ABCF3, GFUS, SEPTIN4, DPH1, SCRIB, LYSMD4, EFEMP2, EIF2B4, AP1G1, RGP1, CSMD2, MAP4K2, APAF1, STAT2, UBC, MICALL2, E2F4, ATOSB, MARF1, SSR4, UBA5, ECI2, CDK10, PSMC3IP, FDX2, PSMD10, MRPL55, TEPSIN, NECAB3, XPO1, IDI1, FASTK, MRPL28, BCL2L11, EGLN2, FCHSD1, MRPL49, PQBP1, SLC12A4, FLAD1, NPM2, LRRC41, POP5, ANKMY1, TCEA2, RPL4, CUTA, ELF4, CANT1, SLU7, PPP2R2A, EEF1D, IFT140, CCDC183, TPT1, NDUFS2, DNAJC11, NDUFB10, HOOK2, KRT18, AMT, FSAF1, PDE4A, MAP1B, METTL25B, BTN3A1, NUP35, GCDH, AAMP, PSME1, ATG9A, NARS1, UBA52, RRP12, MRPS7, GUCY1A1, STAB1, ALAD, POFUT2, OS9, CETN2, AP3D1, ANAPC5, EPN2, PABPC1, TMX2, NAPSA, CALM3, PRPF31, P2RX4, ARHGAP27, ATP6V0B, TCOF1, NLK, NCOR2, CCNL2, YPEL4, ATF4, PLK3, SLC39A9, NOP16, CSNK1D, RNPEPL1, ST3GAL1, POT1, TRIM22, CCDC24, HSD11B1L, APEH, SLC35B1, PHKG2, SETD5, MICAL1, CPNE2, TRIM28, HSF1, BIRC2, MPV17, SLC44A1, CRELD1, HAUS5, SRA1, ROMO1, BUD23, WDR46, MZF1, SLC9A5, KAT6B, N4BP2L2, PPIA, TMEM150A, PTGS2, CYP1A1, TTC31, ATAD3B, P3H1, OTUD5, DFFB, TGFBI, ICAM3, TEDC2, IL1B, SGSM3, RBCK1, NKAPD1, MPHOSPH8, SLC6A9, SRSF7, DRC12, PPP1R12A, TPSAB1, EEF1A1, DCAF11, HACL2, ATPAF2, PCBP2, CYP27B1, EME2, NUCB1, RBM45, RPSA, OLFML3, ITGA5, DVL3, GPATCH2L, C1orf174, NONO, MPPE1, IL2RG, TRAPPC4, MAGED2, MST1, ABHD16A, CDIPT, G6PC3, CPNE3, GGA3, CIITA, REC8, USP34, NDUFS3, PSMD2, B4GALT3, CCDC88B, BEST1, RBM33, SAMD9L, U2AF1L4, ABHD11, SEMA3B, RAD51D, SLC7A6, RPS4X, ZNF655, TFAP4, RSRC2, ATG13, RHBDF2, LRRC46, SCAMP2, COPG1, MAP2K2, ULK3, FIBP, PLD3, TM4SF1, TASOR2, SPIN2B, CCDC159, RNF214, C2CD2L, CDCA3, SLC38A7, MYO1G, FTH1, CSF1R, ATP13A1, DHPS, PGLYRP2, SLC25A45, MTA2, CCDC78, VMA12, RHOC, MTF2, JAML, CLCN4, RRP8, ZNF383, RBM41, RBM19, CAPN10, RPAIN, KDM3B, RPL18A, FAAH, RANBP1, ACCS, TMEM33, INTS8, IRF3, ZNF154, APEX1, USP39, THBS1, RPS16, CTSW, SSRP1, GRN, R3HCC1, PIK3C2B, ZNF385A, CCDC74B, CHTF18, KLK2, PINK1, HNRNPA1, TRIM33, RINL, CLTCL1, TMEM259, UBL5, FBXO27, ARF1, ANKLE1, SCARF1, CSTPP1, VDAC2, PARP9, DCTN1, TNFAIP2, NELFE, NDUFA10, DPH7, ZKSCAN1, TCF3, NPC1, MYH7B, CAPN1, METTL23, HSF4, PAPOLG, SNRNP25, BRD2, IRF5, RUVBL2, WAC, SLC35H1, UBE2D3, CYP4V2, DDX47, NAA10, TRMT13, KRTCAP2, KAT8, STRADA, IFT27, PITPNM1, NAT9, TAF9B, NSMAF, HDAC6, XBP1, ACAA1, PSMC5, ARMCX6, PPP1R8, DCUN1D4, LIG3, ZG16B, PLPP5, COX7C, TRAF3IP3, DBN1, C9orf72, HSPE1, PREB, ZNF691, GTF2H2, FAABTP, SYVN1, SUPT7L, ARSA, PDCD2L, STARD3NL, DUS1L, SLC25A1, RLIG1, RREB1, MEN1, MRPS18A, ZDHHC4, AASS, ICAM2, KLK1, LRRC57, DEDD, ITGA2B, RNASEK, RAB34, TAP1, CERS4, IFT172, BRMS1, CCPG1, STAR, CSK, RPL7A, HEXD, CDK16, GLYCTK, FKRP, KRI1, EIF3B, LTA4H, TRIM69, MLXIP, AMHR2, TRIM16, EPS8L1, MAT2A, MSRB1, DDX11, TUBA4A, CCT8, HLA-F, MED23, ZBED11, RNF220, POLE3, POLR2G, ATF3, THOP1, LEMD2, FMO4, WRAP73, DCAF15, BTN3A3, IDH3A, ABCA2, PRR29, TRA2A, AKNA, CHD6, DNAJC4, TROAP, PLD2, TNFRSF14, RAB3IP, NAPRT, CELF2, DNASE1, RPP21, HAUS3, DDIT3, TRAPPC6B, VPS37A, ADAMTS10, E4F1, GARRE1, BDNF, CDCA7, NME4, PPP1CA, B9D1, NUDT8, WHR1, HTRA2, BDH2, MTA1, RIOK3, ANKRD11, CXorf38, CFAP410, GTF2H2C, HEMK1, ZSWIM7, SMARCC2, CPSF1, CARMIL3, PSMD13, SRRM1, DCLRE1B, FMNL1, LAIR1, MLX, RPL10A, NKG7, ZFP30, FES, NELFCD, CDC37, PNPLA2, ING4, HSPA9, AQP10, PRRG2, CHTOP, CARS1, CEACAM19, RMND5B, EPC1, COMMD7, MIB2, SULT1A3, PHAF1, ACP2, UHMK1, MRPL52, AQR, ERBIN, PELP1, ELOVL1, EIF4G1, CYB5D1, IKBKB, NMRK1, HLA-B, GIGYF1, NSMCE1, MAP7D1, CEP83, TRIM66, NCAPD2, GRIN2C, DOC2A, MGAT1, BBS2, C1orf159, S100A13, RTF2, KDM3A, BRD3OS, PNP, HPD, DNAJC2, TNS1, AAAS, PFKM, CNBP, VIM, EME1, ACAD11, RGS1, ESYT1, LYPLA2, RAB4B, WDR11, COPS5, SLC25A11, SCARB1, STX4, EED, NKIRAS2, DAP3, ABTB1, PSMD12, ERCC3, TIMELESS, SEPTIN1, TMEM41B, STOML2, LAT, DYNC1H1, GRSF1, SDC3, STX10, ADCY7, RABGGTA, HDLBP, BTBD3, USP42, MTG1, MAEA, RASL10A, BECN1, CLEC4M, GCGR, CHMP2A, CLK3, EXOSC9, EPHA1, MTUS1, PDPR, NAA40, CFAP119, MRRF, PPFIA3, ZNF311, NGDN, CIAO1, ZNF266, SEPTIN5, PITRM1, PRX, UNC50, METTL2B, RRM2, NEDD1, ESPL1, FBF1, CAPRIN2, GRK2, GNB2, STMN1, GOLGA8A, PMM1, THOC5, HLA-DMA, ITSN2, PCCB, CALB1, NT5C3B, ZWINT, RPS15A, HPN, APBB1, SAMD4A, TRIP6, ARMC10, SLC25A19, GNAS, ZMYM2, ZSCAN25, GBP1, NOP2, GATD3, SMARCE1, TBCA, COMMD4, ALDH3A2, ITGAL, EML2, RASSF4, RPS21, ELMO2, MAP4K1, PER1, DOCK8, CNOT3, F11R, POGLUT2, STX18, IFRD2, BIN2, THAP7, PGAP2, LTK, UBE2V1, UBXN6, WDR90, TMEM168, DSN1, NAGK, TMED9, UBE2T, PDGFC, TRMT1, ACAD8, KDM2B, CCNDBP1, XPNPEP1, PACS2, GGA2, AHCY, TNFRSF4, ZNF711, GMPPB, TIE1, SLC27A1, EDC4, SETDB1, AZU1, PAX6, PRG2, FXYD1, NOL3, SREK1, RPL8, DDX17, TMEM106A, TBC1D25, NICN1, RAD23A, DPAGT1, RBM25, EIF4A1, STXBP2, YBX3, LRCH4, TMEM138, PLPBP, ERCC2, ZSWIM8, CLK1, CCDC88A, PTGES2, GSDMD, MAF1, SNRPE, RALGDS, UCK1, MMAB, TSPYL2, TIMM21, HSDL1, VAMP1, CEP350, DENND4B, ATAT1, SLC22A5, BID, UNC119, ATG4B, MED15, MMS22L, ADM, EIF5A, RGS2, TRIM41, NPRL2, COASY, NISCH, TMEM191C, CREB3, CCNK, IL11RA, TMEM218, TMEM98, PFKL, COPS3, RPS7, NDUFS7, EHMT2, SPAG5, SLC25A39, IFI44, POLR2I, DHX9, TMEM116, ZNF3, GSTK1, CCNB2, GMPR2, GSAP, SSBP4, SHE, BCO2, DUSP28, SHROOM4, SPINT2, ZBTB35, CCDC180, PSD4, PHF7, RABL6, TMEM222, PRPF40B, SF1, HMBS, CTU2, PLCD1, EIF3M, TRABD, TECR, HLA-C, PSRC1, ARHGAP35, TAF1C, ZFAND2B, CYP51A1, GCA, LSS, MRPL23, CDC42SE1, NPR2, DENND5A, NACA, ABCB1, PPIL2, ADGRE5, ETV4, SLC35A5, NIT1, ACTR3, C1orf35, CHCHD7, TTLL3, RSKR, CAPG, RPS2, HSH2D, PSMB4, GALE, TRMT2B, CCDC74A, OSCAR, ADA, MED17, NAGPA, MLF2, ABCB8, FXYD5, NTRK1, INO80E, ACTR10, KANSL2, EPSTI1, ABHD14B, GDI2, SLC3A2, MFAP4, TIMCC, CD37, MYO15B, TMEM141, TRMT112, PIGH, PDCD6, HIP1R, ANKZF1, HEMK2, EXOSC2, UROD, RPS27A, LMNA, FSCN2, DPM2, UBE2Q1, RAD9A, OAZ1, SUPT6H, ELMOD3, SLC20A1, ABCC5, DET1, ZC3H18, MBTD1, PRAM1, CYB5A, FBXL6, DGKZ, ZDHHC5, NT5C, NID2, EPB41L2, CYTH4, ZFYVE26, SIDT2, LARP1B, CXCL3, BRPF1, AKR1B1, POLR3C, MAN2A2, HAUS7, HDGF, RNF167, ZFC3H1, FARSA, IRAG2, ARFGEF1, RPLP1, RANBP3, EEF2KMT, NUP62, PDHB, ZNF692, GMPPA, SLC75A1, PRKAG1, RIOK1, RNF181, NUDT22, AICDA, TMEM91, TMC6, NADSYN1, FUT1, TMEM147, SSR2, ECHDC2, IL18BP, ALKBH2, ARPC3, SLC29A1, ZNF653, LMBR1L, LCN2, FKBP1A, CFH, PA2G4, CCS, RPP30, RPL13A, DDX39A, WRAP53, TNFRSF25, SEMA4B, SLC2A11, DDX19A, ANKHD1-EIF4EBP3, SIRT2, HDAC1, VNN2, METTL17, ABHD17A, MRPL2, XPOT, GDPD3, MAN2C1, AKAP8L, CNTROB, NUP54, CTC1, CLEC2D, PSME2, CCDC90B, CC2D1B, GAK, STRA6, HECTD3, RECQL, NPIPA1, MMS19, HSD17B4, PLK2, GNG5, MCOLN1, SEPTIN7, IL12A, SEC14L1, TXNDC12, TSLIG3C, RELL2, AKT1, CREBZF, PIDD1, KLF6, NSMF, USP15, MITD1, RUSC1, NUMA1, HDAC3, FBXO8, FCSK, ADHFE1, CD74, PTPN18, KCNK7, PTP4A3, GBP3, DXO, CCNG1, TMEM107, SPNS2, SETMAR, ADAM8, TCF4, CALCOCO1, CLN3, DPP9, CDC23, C21orf58, HELZ2, CHD4, DDX46, KTN1, TPR, PDE4C, NCK1, TMEM79, CARM1, ENO2, BCKDK, PIP5KL1, CIMIP2A, KCP, SMC4, SLC37A4, RPL28, WDR19, TM7SF2, NAGA, NOP53, TIAL1, TMEM208, PLEKHA1, LRRC51, ALG10, ICOSLG, PPP4C, LRP1, KLF8, PFDN5, SLC43A2, RELT, PCBP4, STK16, NR2C2AP, DCTN3, ILK, NAPA, STARD9, INVS, STIL, SLAIN2, PROSER3, VPS16, MICU2, RPS27, MPO, FAH, HMGN1, C1R, CD164, PLPPR3, OXA1L, SLC26A6, SNRPA1, ZBTB17, DPP7, NEK9, CD55, ERICH1, FGD3, TLCD3A, ARHGAP30, IFT88, TAF1D, ATXN7L2, TSSC4, LPO, QARS1, SH3TC1, ARHGAP4, MYO9B, AP1G2, NR1I3, UNC93B1, FLOT1, USP20, TACO1, IFT43, MBD6, PIGQ, ZNF276, USE1, GTF2F1, ANKRD28, TRPT1, RFC5, DHX8, DMTN, CELSR2, STING1, GALT, ZYX, KATNB1, PCYT2, LUC7L, RBM6, RCHY1, TMEM129, NIT2, SULT1A2, CTSA, RAVER1, EYA1, PLEKHG3
Column: HEM3-9-e70225-s005.xlsx-Figure_1A_CHRF-288-11-Unnamed_1

Paper: PMC12439484 (part 3 of 4)
